Source: Rummagene, which extracts columns of genes from supplementary tables. Genes are given as human symbols even where the study used another organism, and not in the table's order.

Genes (9): MLH1, PMS2, PALB2, CHEK2, MSH6, HOXB13, BRCA2, BRCA1, MSH2
Column: wjon-15-801-s001.pdf-0-ATM

Genes (8): GEN1, ATR, RAD51D, NBN, FANCA, TP53, RAD51C, BRIP1
Column: wjon-15-801-s001.pdf-1-EPCAM

Genes (16): BAP1, APC, CDC73, BMPR1A, CDH1, BRCA1, CASR, BARD1, ATM, BLM, BRCA2, ALK, CDK4, BRIP1, AXIN2, CDKN1B
Column: wjon-15-801-s001.pdf-2-AIP

Genes (49): HOXB13, RAD51D, DIS3L2, HRAS, CEBPA, MAX, PALB2, PTEN, GREM1, SDHA, MSH2, PMS2, PTCH1, RECQL4, MITF, PDGFRA, RB1, CDKN2A, GPC3, SDHB, MSH3, MET, PRKAR1A, MSH6, EGFR, POT1, GATA2, POLE, RUNX1, NTHL1, CTNNA1, FH, NF2, CHEK2, MLH1, NBN, PHOX2B, RAD50, RET, MEN1, MUTYH, POLD1, KIT, DICER1, RAD51C, EPCAM, NF1, FLCN, SDHAF2
Column: wjon-15-801-s001.pdf-3-CDKN1C

Genes (15): TSC2, TMEM127, SMARCE1, WRN, TSC1, SMARCA4, SMARCB1, WT1, SUFU, TERT, TP53, SDHD, SMAD4, STK11, VHL
Column: wjon-15-801-s001.pdf-4-SDHC

Genes (10): BRCA2, BRIP1, PALB2, RET, TP53, CHEK2, MLH1, APC, PMS2, RECQL4
Column: wjon-15-801-s002.pdf-0-Genes

Paper: PMC11424115
